Source: Rummagene, which extracts columns of genes from supplementary tables. Genes are given as human symbols even where the study used another organism, and not in the table's order.

Genes (14): AKT3, CDH26, ENG, FGFR1, FOXP2, GJC1, KIF21B, NCALD, PCDH7, PLEKHH2, SDK2, SLC7A8, TGFBR3, TNS1
Column: copd-13-2387.nxml--mRNA
Caption: and TargetScan. The meta-analyses showed 17 upregulated microRNA with interactions with 18 downregulated mRNAs (**Table 2**)  Downregulated genes with microRNA–mRNA interactions and their functionsPLEKHH2FGFR1CDH26Tumorigenesis of malignant tumorsGJC1ENGRespiration of adipocytes, angiogenesis, quantity of M2 macrophages, quantity of leukocytesAKT3Proliferation of connective tissue cells, depressive disorder, angiogenesis, proliferation of lipoblasts, migration of cells, major depressionTNS1SDK2KIF21BSLC7A8TGFBR3Long-QT syndromeTumorigenesis of malignant tumorFOXP2PCDH7NCALDSecretion of proteinCell–cell contact, activation of leukocytes, activation of T lymphocytes, cellular homeostasis

Paper: PMC6089098
